Paper: PMC10318397
Gene lists read by software from the paper's tables and supplementary files (Rummagene). Names were converted to human gene symbols, whatever the organism studied; row order is not kept.

Column: cvad052.nxml--TIP
Caption: Table **3**  Overview of interactions between plus-end tracking proteins (+TIPs) and NaV1.5 interacting proteins, either through direct interaction or indirect via ‘anchor’ proteins, as described in referenced literature. Interactions between ‘anchor’ proteins as displayed in Figure 5 are not shown in this table. "-" indicates absence of interactionsEB1EB2EB3CLASP1CLASP2CLIP1CLIP2APCp150GluedCDK5RAP2PDE4DIPCKAP5SLAIN2CENP-FiASPPMACF1DSTTRIONAV1NAV2STIM1TTBK2MTUS2KIF5BKIF17KIF3A/B
Genes (21): APC, CDK5RAP2, CKAP5, CLASP1, CLASP2, CLIP1, CLIP2, DST, KIF17, KIF5B, MACF1, MAPRE2, MAPRE3, MTUS2, NAV1, NAV2, PDE4DIP, SLAIN2, STIM1, TRIO, TTBK2
